Paper: PMC3155920
Source: Rummagene, which extracts columns of genes from supplementary tables. Genes are given as human symbols even where the study used another organism, and not in the table's order.

Column: 1471-2148-11-202.nxml--Unnamed_4
Caption: Table **2**  Number of genes in each functional class with evidences of adaptive selectionPositive SelectionLY64a, TLR9, TLR10aIRAK4a-IL18BPaTGFB2CCR4ADAM33MPOTNFRSF18
Genes (6): ADAM33 CCR4 IL18BP MPO TGFB2 TNFRSF18
